Paper: PMC12215704
Gene lists read by software from the paper's tables and supplementary files (Rummagene). Names were converted to human gene symbols, whatever the organism studied; row order is not kept.

Column: 41598_2025_Article_7165.nxml-Table_4-Genes
Genes (6): ARID5B, ELF2, GSE1, ITM2B, METTL15, RGS3
